Paper: PMC13813607
Source: Rummagene, which extracts columns of genes from supplementary tables. Genes are given as human symbols even where the study used another organism, and not in the table's order.

Column: 12951_2026_4959_MOESM1_ESM.docx-0-Gene
Genes (7): CTSK, NFATC1, MMP9, RUNX2, SPP1, GAPDH, SP7
